Paper: PMC11047934
Source: Rummagene, which extracts columns of genes from supplementary tables. Genes are given as human symbols even where the study used another organism, and not in the table's order.

Column: biomedicines-12-00893.nxml-Table_1-Receptor
Genes (6): TAAR1, TAAR2, TAAR5, TAAR6, TAAR8, TAAR9
